Paper: PMC8637727
Source: Rummagene, which extracts columns of genes from supplementary tables. Genes are given as human symbols even where the study used another organism, and not in the table's order.

Column: DataSheet_1.xlsx-Table_S1-Lung_and_colon_transcriptome_profiling_of_fatal_COVID-19_cases; DataSheet_1.xlsx-Table_S1-Unnamed_1
Caption: integrin expression and decreases in αD and β7 integrin expression in infected lung cells (**Supplementary Table 1**)  Click here for additional data file
Genes (13): ITGA1 ITGA2 ITGA3 ITGA4 ITGA7 ITGAD ITGAM ITGAV ITGB1 ITGB2 ITGB4 ITGB7 ITGB8
